Paper: PMC8020666 (part 3 of 8)
Gene lists read by software from the paper's tables and supplementary files (Rummagene). Names were converted to human gene symbols, whatever the organism studied; row order is not kept.

Column: pnas.2015855118.sd11.xlsx-GARD_strongerResponse-Unnamed_1; pnas.2015855118.sd11.xlsx-GARD_attenuatedResponse-Unnamed_1
Genes (1133): CHP1, RPS3A, BIRC5, C12orf57, PANX2, SORL1, SLC5A9, MATK, ANKUB1, KTI12, TYK2, PPIH, CRACR2B, SHTN1, KLC4, MCF2L, PCSK5, EEF1B2, TP53, CACNA1F, BEND7, TM2D2, MTMR2, LPGAT1, ALOX5, CRISPLD2, TUBGCP6, NRCAM, RAD51, MAML2, MELK, HCLS1, PHKA2, LMTK1, KCNH8, AP1S3, ADAMTSL4, DLEU7, GTPBP4, SLC39A14, FAR2, LTBR, PPP3CA, SCFD2, ATP13A2, LIPN, MRPL15, COQ5, RARRES1, OSBPL8, CATSPER3, PSMD2, NRG1, PHOSPHO1, ZDHHC23, SSBP2, TRAPPC9, COLEC12, MMP25, PDE7B, CTSH, PDE3B, CCDC6, RPL13A, PNKP, FCER1A, ZNF76, SUSD1, NMT1, ADAMTS14, VAC14, RAD50, DLL4, LAMA2, ITGB2, FOXN2, SNRPD3, TEFM, CKAP5, NIFK, NAXE, KCNAB3, LRRN3, CCNY, ACADVL, FASTKD1, CTNNAL1, EXOC3L1, LAMP5, STK33, FMNL2, WDFY1, LGALS2, NTAQ1, LY6E, CD52, ATOX1, DNAH1, MRPL1, DNAAF11, MGLL, ABHD16A, PITPNM2, M6PR, CRACD, ATP5F1B, DDX54, PPIB, ZC3H8, EIF3F, KMT2C, VNN2, WDR43, SLC6A16, ARMC6, BUB1B, PSMB2, STARD9, RPL18, TRERF1, TMEM91, MYBPH, PSMD14, IDS, ACACB, SULF2, JAG1, LGR6, SCNN1D, LAMA3, HPCAL1, CPQ, CCDC170, TBCE, KIF27, CFAP44, RPL4, RPL27, A2M, TCN2, FBRSL1, POLR2H, COXFA4, CYP27A1, TTC12, FRMD3, COL5A3, DIAPH2, CD68, ROPN1L, DAPK2, RBM45, DCTPP1, CCDC191, DDX46, BFAR, NXF1, MAP4, PDCD2L, EPS15L1, JPH2, FBXO22, KIZ, CEMIP, FCGRT, PIGB, TMEM71, TMC8, BOC, ITGAX, WDR3, LMNB2, MANSC1, CDK19, RPLP2, MYBBP1A, ACRBP, PLXDC2, ADAP2, AP1S1, DOP1A, MYOM1, ATG16L2, SBF1, GOSR2, CTPS1, ABTB3, CTSC, EP400, ARHGAP6, CCDC50, CPD, SPPL2B, ABCA1, NME1, RGL3, ANK2, TMEM116, FNIP2, CDC45, PCBP3, GPX3, ADAMTS10, EFCAB12, COL4A3, CCT3, PID1, TEAD2, HDIP1, ELOVL3, HMGCL, RIOK2, CCDC146, TIMP3, DENND2C, CNTNAP1, LPCAT1, IMP4, NDUFA10, CALR, ADAM28, RPS5, RRP9, LRRC4, SHD, PCOLCE, LVRN, HTRA1, CHAC2, IFT172, FCER1G, NOPCHAP1, SLC19A1, EIF3L, UBE2D4, EIF3H, ATP6V0C, ALKBH2, SEC61A2, WDR41, CD81, PPP1R12B, RBL2, ZBTB20, COL4A4, EPN2, ATIC, HMMR, SLC44A1, PCED1A, MAPK12, REPS2, CMTM2, LTK, ACER3, MGAM, MRM1, CSAD, SNX4, ARHGEF9, WDR4, HSDL2, AIM2, MRPL19, PACS1, UTP4, ZNF185, PSMD11, NR4A1, OXNAD1, KIF24, POLE2, PSMG1, FASTKD4, COPG1, COL11A2, CRISP3, SEMA4A, CACNA2D4, ADCY3, CALHM6, SUGT1, LTB, APLP2, COX5A, ROR1, SCN3A, EXOSC5, HSD17B3, DDX19B, CCL13, MRPS12, SLCO3A1, DTYMK, MAML3, AGAP1, BAZ2B, CLNS1A, C5, NRXN2, COL23A1, EEF1A1, PCID2, FBN1, MRPL4, COA7, GTF2E1, DOCK4, RPE, ZNF558, JARID2, AKR1A1, WDR46, ODAD1, MS4A1, ZNF622, IFT88, RCN3, C1QTNF3, ELOA, AKAP6, KIAA0825, CBX7, RHOBTB1, ARHGAP4, ZMYND11, ANXA5, FSD1L, PADI4, CCDC51, TAPT1, FSD1, RPL22L1, EMILIN2, EHHADH, RNF167, RPS24, EPB41, PICALM, ATP7B, RIOX2, GNL3, RASGRP2, PRTG, TRMT5, F13A1, GKAP1, COL6A3, RRAS, SPAG9, DGKD, INPP5A, PSMB5, PSAP, PLCG2, KIFC2, ARIH2, PRKCA, MME, CSF3R, RAPGEFL1, ANKRD29, FRY, SYNE1, OPLAH, DOCK2, RHEX, CHPF, NFIX, SLPI, CLTA, PLIN5, DOCK3, SVIL, TOMM34, SLX9, ADD3, IQCN, TAF1D, SPOCD1, HAL, ZNF628, EXD3, AARS1, EHF, IL11RA, STEAP4, NCALD, TXNDC5, CMKLR1, ANXA4, GRAMD1B, FABP4, LMF1, UNC45B, PDGFC, SMIM10, STAM2, GLYCTK, NELL2, SLC6A9, GSTM2, POU6F1, THBS1, PLEKHO2, MGAT5, POGK, C12orf42, PKP4, TMCC1, TEDC2, HOPX, PDIA5, LDLRAD3, ANGPT1, SKAP2, WDR19, CXCL12, CA4, RPL22, OBI1, CTSF, CUBN, PTGES, ABLIM2, NDRG3, CDC20, RPS4X, BNC2, ATP6V0E1, CCDC150, AKT1, VPS8, EPDR1, CALY, CD1B, CDC14A, PRMT1, PSMA7, ARHGEF10L, RNF123, SRPK2, WLS, NTNG2, KCNMA1, IL1R1, TCF25, GPC4, IRF5, CASP9, NOP56, DYNLRB2, TOM1L2, ALS2CL, STXBP5, P2RX5, PRMT5, TGFB3, DLEC1, MRPS18B, SORCS3, CD1E, SLC44A5, PLCH2, TRIP6, ADHFE1, MTAP, ITGB5, WDR12, ASGR2, MLF2, RAN, RUVBL1, SLC25A37, SLC3A2, TSPAN33, MMRN1, WDR83, FAM177B, FYN, EXOSC3, TNFRSF13B, CCDC57, P2RX1, FPR1, ABHD2, MTPAP, FGFBP2, DCTN4, MYO1E, ALOX5AP, MAP4K2, SLC2A8, ZWINT, ASPDH, ABHD12, OSBPL10, CD302, GAL3ST4, DLG5, RRAGC, GFPT1, TUBA1C, CCDC90B, ABCA5, FAM76B, NLN, EXOC6, ABCA3, FAT4, FN1, MSRB2, ITCH, BCAT1, TSPOAP1, CBS, EIF3K, RPL3, TAFA1, RPS15A, MPIG6B, PUS7, CLSPN, ANKRD34B, POLR1B, KCNN4, CD93, PRPF19, MIB2, NECAB2, PTGES2, BMP6, PYCR1, SLC12A1, KLHL3, ORC3, MSI2, POP1, BAIAP3, MTHFS, PES1, MYBL2, CCNI, DOK6, GLIPR1, CPPED1, PEG10, SLC26A11, C1QTNF6, NPM3, TSC2, RPL6, CLPB, CLCN2, DPEP2, PNPLA7, VPS33B, TOMM7, PLVAP, CDK4, IFITM5, TTLL4, JAML, CACHD1, GRAMD1C, CSGALNACT1, KDM6B, TIMM13, ABAT, EPHB1, NEO1, UBA52, PFDN6, HGSNAT, HEATR5B, GDPD5, BST1, ABI1, LILRA4, PCCB, SDSL, LOXL1, PSMC5, CENPK, IRAG1, INTS7, TMEM63A, NOB1, SIN3B, VPS51, MAP2K5, FAU, DNAJC4, DBNL, PLXDC1, CDA, ODC1, EHMT1, RASGRP4, REM2, RNF8, RACK1, RDX, IMPDH2, PLB1, MAPK11, PRKCSH, NHP2, FARSA, C1QB, HIPK2, E2F1, NEU1, RPL21, SNRPD1, KALRN, DEF8, CARS2, CARM1, CACNB4, SLC38A7, PUS1, MTMR4, HADHA, PLBD2, KRT72, CYSTM1, PELI2, MRPS35, MICU1, CD101, PLK4, CCSER1, CPVL, MIS18A, MCM10, DUOXA2, IARS1, PSMD3, ZNF195, RPS18, AK5, MEIOB, USP34, CPNE8, APOM, CFAP410, RPL10, KRT73, DYNC2H1, SPINT2, KCNMB1, PABPN1L, TMEM60, WNT10B, PAN2, SSPN, VWF, RAB37, CROCC, ARHGAP42, CXorf38, RABGGTB, LTBP2, SAE1, UCP2, FCN1, PC, PLD4, TRUB2, MRPS23, SEMA4F, DGAT1, NINJ2, VNN1, EIF2D, PHPT1, GPR162, RPL5, FAM193A, TBL1X, ARMCX4, VARS1, IMPA2, CRTC1, EIF2B2, SLC25A43, SNX12, ASAP1, NBEA, STAT6, PTPA, MYO15B, DKC1, GNPDA1, KIAA1549L, IFT122, PARVG, LY75, C1QC, COL6A2, SH3KBP1, VCP, YWHAG, COL18A1, PLA2G6, PSMD1, PDCD5, FBXL13, FBXO41, ATG2A, KATNA1, FGFR1, KATNIP, SLC7A7, CAMP, CTSL, ICAM3, C2, CHST15, CARNS1, PFAS, ITGB4, CLEC10A, CDCA7, SET, MGAT5B, MPPE1, CABP4, CEMIP2, TPM2, NLRP1, MAN2A2, ZNF548, LGALS3, MEGF6, CR1, SNX10, AHRR, ZDHHC18, DHX40, MAPK3, GRSF1, MYO9B, BCAS3, GRHPR, ARSG, COMMD6, DAP, PPP2R5B, COL6A1, ARRB2, RPS3, ABCA7, ASIC3, NMT2, EPHB2, ELAC2, ERGIC3, KLHL14, LGALSL, ELOVL7, DAAM2, GDF9, ALDH18A1, SLC4A4, BLOC1S3, DGAT2, GPATCH4, SNRNP70, RPS27A, APEX2, EFEMP2, RNF181, MMP28, CLDN9, SKIC2, PHGDH, NACA, PYGL, GINS3, GPR137B, PFDN2, LYST, ALG1, TGM5, HMGB1, GRM2, RPL15, BYSL, PDCD11, FCRLA, ACP2, CDT1, RAB11FIP3, CACNA1I, TREM1, MTHFD1L, ALPL, CCDC88B, UQCRB, STON2, CAPG, OBSCN, SOX5, PARPBP, PLCB2, RUFY4, DISC1, MACROD2, RGL2, VAMP5, MYO1G, NME8, CSTB, ZBTB44, EBNA1BP2, ARNT2, ADGRE3, CD9, CHEK1, ECE2, DGKA, TMX4, ITGA4, WDR45, RNF13, MCM2, PLA1A, SLC35E2B, PI4KA, CD300E, ATG4B, PFKM, CALCOCO1, NSUN7, OTOF, RPN1, PLXNA2, ANKH, RBP7, REN, MTHFD1, FTSJ3, LARGE1, WDPCP, MFSD1, ZFP36L1, KCNQ1, XYLT1, MDH1, STX5, EIF3E, CLEC5A, MNDA, RPS13, ERGIC1, RAD23B, SMPDL3A, UXS1, SLC9A3, PARP3, TRIP13, TEK, KLHL22, MMAB, SMG8, SMAP2, QTGAL, PSMC2, RP9, NEK7, ACAA1, TMEM176A, DCSTAMP, GNG2, PLIN4, ITGA2, WWC3, SWAP70, TRPM6, CDK8, MFGE8, INO80B, SGSM2, SGF29, ALDH1L2, TAGLN, CAT, PHB1, RHBDD3, RPS11, PCNX1, RASAL3, SLC38A11, STK40, INKA2, CSTF2, RPS16, MBOAT7, NIBAN3, COL5A2, STEAP3, GPR68, PKIG, IL1R2, RIBC1, PNKD, UTP25, B9D2, COL19A1, SRGAP3, RPL9, MMP14, PITPNC1, YDJC, PABPC1, ZPR1, ENTPD2, TM6SF1, PNPO, AOC2, MRPL42, ABCC3, CDC123, EEPD1, HERC3, COTL1, RNASE6, C1QA, TANC2, GDAP1, TSPAN18, LRP8, METTL13, LGALS1, RPGRIP1, JAK1, ANAPC2, KIDINS220, PPARD, FRRS1, TNFSF13B, SRM, ADA, BTBD9, CD22, UBXN11, TMEM259, PBK, DPY19L3, HRK, C9orf72, AIFM2, SNRPA, HDAC9, THOP1, DDI2, SKA2, USP43, DCAF8, MSANTD2, UTRN, FOXH1, KIAA0319L, UCK2, SDS, GNL2, MANF, TTLL3, FOXN3, NOP53, TCTN3, MMP9, TBXAS1, PSMC1, TBCD, MYL6B, RNPC3, TENM1, PSMB7, DSC1, PDZD4, EBF4, DHCR24, SLC14A1, NHS, MYADM, SYT2, EIF4B, PCK2, CTSZ, PHLDB2, NUMB, ERN1, PHLPP1, FBXL17, FARP2, CREG1, NECAB3, GDF15, FOS, NCOA1, RASAL1, ITM2C, ZNF83, DUSP3, TSPAN32, ENDOV, THBS3, WBP1, BZW2, FADS3, ZNF438, ABHD17C, MYT1, PCF11, TNS3, CCL24, CDC25A, CLN5, SLC4A9, DOCK9, LTA4H, PKMYT1, PTOV1, CAD, TMEM220, LRRC46, NR1H3, CXCL13, FSTL4, PSMD7, INPP5D, CDC6, CDC50B, LIN7A, CD209, FXYD6, SDC3, IL18BP, PLSCR2, UBR3, PLEKHG5, HEMK2, PALB2, CCR3, NCF4, SKAP1, LRP10, PINK1, P2RX4, MYO1F, ADIRF, NABP2, TUNAR, NSF, PTRHD1, LPL, VSIG4, FAM193B, PLD1, RPS6, GPA33, ELAPOR1, SIGLEC10, CAPZB, PDE4D, PHF2, MS4A3, PSMC3, TUBB6, DDB2, CDH4, BEAN1, ARAP3, NEK9, RPS14, NRBP2, DCST2, ITGAM, SFI1, GPR152, AGPS, VCAN, AFF3, COA4, SH3GLB2, BRD1, AKT3, CMAS, HAUS1, FBN2, CST6, ZBTB17, COQ7, TXN, DTL, FBP1, C2orf92, LRR1, NOXA1, ADRM1, ZFP28, SLC25A13, NR3C1, MCM4, PFDN5, CAPRIN1, MBOAT2, NAV2, PDLIM7, EEF2, MRPL44, COPRS, TMTC1, ZNRF1, GATM, MDH2, NOC3L, ACAT1, SFMBT1, THSD7A, RRP1, S100P, TPST1, TPX2, PAICS, COX4I1, MSMO1, CXCR2, VMA12, C17orf100

Column: pnas.2015855118.sd11.xlsx-GARD_strongerResponse-Chimp; pnas.2015855118.sd11.xlsx-GARD_attenuatedResponse-Chimp
Genes (1073): DESI2, MTMR14, SIGLEC1, QTMAN, CMAS, SCAMP1, NHEJ1, USP48, NEB, NKPD1, NCAPG, DYNC2H1, WDR97, ZNF653, LAMA2, GCLC, ATP5F1B, UQCRB, BEND7, TMEM60, NSA2, GPS2, NLRP1, EPHA1, PACS1, TIMCC, MMP14, CARM1, ATP10D, TMEM26, PARN, ANKRD34B, AP1S1, CYP4F3, CDKN2A, RASSF4, CDCA2, SLC25A19, KCNAB3, FRY, NMT2, MFSD12, NAV2, CASP5, APLP2, ALOX5AP, FCER1A, POLD2, LYRM4, MRAS, STAU2, BCCIP, EMB, TSR1, UBASH3A, HDHD5, CPNE1, PALB2, RAPGEFL1, RAPSN, ALG13, SEPSECS, CLCN7, POLR3C, LARGE1, WDR43, PRPF19, EIF4G3, SOX5, SLC75A1, CTU2, BRD10, PADI4, RPS11, ADAMTSL4, NECAB2, GPC1, FBRSL1, RAD51, ERN1, SULF2, DHX32, RPL27, CEP70, NRXN1, ATOX1, C3orf18, FHIT, ANKRD6, POLR1A, PLD4, COL4A4, LIMD2, STK26, RIMBP2, PPME1, PUS1, MEGF6, B3GALNT1, TCF19, ZNF593OS, MGAT5, CDK3, HECA, MUS81, DES, LEO1, GALNS, FBN2, BCAP29, RPL21, PHLDB2, CFAP44, FLVCR2, PELP1, GPBAR1, NEK6, PLIN4, MERTK, MAPK8IP3, CUX1, DGKG, P4HTM, MAP2K3, EFCAB13, SLC16A10, SHTN1, MYBL1, GPNMB, RPL5, SPMIP2, THRB, ASPRV1, NMT1, INO80B, ABHD12, ADISSP, CLIP4, SP2, PAICS, CAB39L, CPPED1, AVPI1, SLC16A8, DCUN1D5, ST6GALNAC3, TYMS, PARP1, GDPD5, SPINK2, WIZ, KBTBD8, RFLNB, CALY, CARNS1, CPNE2, LYNX1, MYO9B, POU2AF3, GARS1, RPS6, DDAH2, RPGRIP1, TF, SNX22, IMP4, DIAPH2, CIMAP1B, ENO1, ABHD14B, TM6SF1, ADD3, ARSG, PRRC2A, CSF1R, KISS1R, CCDC88B, TSPAN13, TNFSF13B, POU6F1, CTNND2, DBNL, SLC26A8, PRKCB, WDR12, PDE3B, RPS21, MLLT11, UCHL5, PRKN, SMARCA4, GNAI2, CD300E, PPP1R11, YBX3, ZPR1, SMPDL3A, ARPC4-TTLL3, AOPEP, PHF6, HPCAL1, DOCK3, CTSS, TNNT1, TIMM50, FADS2, KDELR2, RASGRP2, RFC3, MGAM, MICOS13, NOL6, PIF1, CGGBP1, PPARG, TRPM6, WWP2, THOP1, EHHADH, IFT122, FOXRED1, USP5, RTL8A, CPQ, KCNQ5, ASIC3, PSD4, AFF3, POLQ, CNGA4, NHP2, TSPAN2, GALM, NR3C2, STXBP3, PPP1R3F, GUCY2C, NPEPPS, BACH2, PLB1, TSPOAP1, RPL23, OCRL, LOC124906010, TNNI3, TMEM131L, EFCAB8, ECE2, LGMN, DIPK1B, UPK3A, RAB11FIP3, SUN2, GTPBP4, MIMS1, HTRA4, TPST1, PMEL, PLPPR2, ELAPOR1, ESRP2, STXBP5, SMYD5, THAP9, CDK4, DISC1, EPRS1, PARVG, FCGRT, MAIP1, STAG1, ARHGEF1, RMND5B, NUP133, SYP, PIP5K1B, BMP6, C3, MRPL15, PLCB4, COL18A1, SNX4, RNMT, SLC6A4, MDH2, TOM1L2, CTNNAL1, WDR36, NOP16, TMED10, PNPLA7, WDFY1, CCDC146, EIF3F, B4GALT2, ABHD17B, ADHFE1, ADAMTS13, POP7, HJURP, M6PR, TCAP, DDX31, NLN, RAB3IL1, GIPC2, EGF, RBP5, NT5DC4, CDK19, SERINC2, PUM3, ABRAXAS2, ZNF830, DBN1, MTMR2, GRK4, GNAS, SUSD3, SKAP2, GOLGA7B, RYR1, MAP4, PLCH2, CDK5RAP3, B3GLCT, ZNF276, RBP7, CDC14A, SLC6A16, ANKRD44, ITGA7, OXNAD1, UBE2O, REN, IL24, SLCO3A1, STRIP2, MTARC1, FOXN3, G6PC3, CRHBP, TUFM, RUVBL1, RAP1GAP, RBM23, TMEM71, RPE, ZKSCAN5, SCARF2, TNFRSF14, TCERG1, LXN, LZTR1, NOP56, DPYSL2, TRIAP1, RNF150, PSMD7, URB2, B9D2, COL19A1, GLT1D1, PDE7B, ARL15, PCF11, ARHGAP27, NCKIPSD, HM13, SULT1B1, FASTKD4, AP1G2, HRAS, HSD17B14, MPPE1, TTLL3, RHBDL3, MCF2L, GAL3ST4, BST1, GAK, THSD4, CYP4F22, WDR46, PLXDC1, EPB41, TMEM144, HORMAD1, CA4, DGKA, LPGAT1, MDH1, COL24A1, TMPRSS3, SLC60A2, HSD17B3, PDIA5, SGSM1, CRISPLD2, BEND3, TUBA1C, ZNF485, BEX3, NAPSA, THAP10, USP19, ZNF827, TMED3, MDM4, UTP4, OGFOD1, TJP2, GOLPH3L, PHPT1, ASAP1, COMT, TSPAN5, THBS4, COL12A1, ENO2, LARS2, UBA52, ZNF185, GNL3, STAT6, UBE3D, ORC2, KLHL3, ANKRD37, FCRL2, CLN6, EIF3E, CHST7, SLC11A1, INPP5A, FPGS, PIGK, ZNF296, COL6A3, COL13A1, CLN5, LTBR, BFSP2, COX5A, ANKRD31, ARG2, CLPB, ARFGEF3, BLTP3A, DCST2, RPH3AL, CAPG, BZW2, GDF15, SKA2, NLE1, KCNMB1, TIGAR, PRMT2, ATIC, ANKRD11, NOL7, OS9, SAP130, WDFY3, KRT73, NME8, GRM2, MYO1E, COA4, CRACR2A, DDX18, CLEC10A, SMC2, MAPK12, METTL26, HRK, DTL, RNH1, KCMF1, FARSA, NME1, DOLK, SERF2, CAPZB, JAK1, NAV1, RNF123, SLC7A7, SORCS3, C1RL, TGFB3, PHKA2, MRPS35, IFT43, NRP2, COL11A2, CX3CR1, FUCA2, LGALS3, OPN3, SRGAP3, SVIL, CPNE3, PUS7, GNA14, PAPSS1, PSMD1, PEPD, SLC25A13, MED25, COMMD10, DPP4, BCAS3, BORCS7, CNIH1, TPD52L1, LRRN1, LRTM2, NPHP4, PLBD1, KITLG, LRP10, SLC38A6, PRDM4, VCL, VPS18, GDI1, LGALS1, SLC24A3, VEZT, TRERF1, DOCK2, PAPSS2, UBA5, SH3PXD2B, NFIA, SYNE1, YWHAG, CLSTN3, DSN1, PATJ, CPSF3, HPD, OSBPL8, CEP126, GOLGA7, SEPTIN5, PRMT5, CRISP3, PPM1H, CARNMT1, RTN4, AKT2, KAT2B, MSI2, EPHB4, CCDC51, KRT72, RPS15A, GPR155, RAMP2, PEX5L, HMCN1, DLG5, TMEM50B, ABCC6, SKAP1, NRP1, IL11RA, UFSP2, NARS1, SLCO4A1, ANO10, SLCO5A1, TMEM150A, IGFBP6, LRRC20, ARHGEF4, SPINT2, SORL1, PARVB, AGPAT5, MYO7A, CPSF7, TIMM44, NID1, MS4A14, RPL41, LRRC70, CNIH3, MRPL42, MATN2, CCDC86, PEBP1, RITA1, FNDC3A, MTDH, BPNT2, IARS1, RPL37, TUBB6, THAP4, PADI2, SH3KBP1, EHBP1, TEDC2, TXNDC16, CCNI, SNX8, ARNT2, S100A1, GPR162, EPHB2, DAPK2, BRICD5, AARS1, MYH9, AOC2, KCNN3, ADAMTS6, MED13L, TMEM147, EQTN, MYBL2, PCMTD1, STON2, ULK1, G3BP1, CRISP2, RPS4X, HIP1R, SELENOP, DHODH, SACK1H, PICK1, HEATR5B, SRM, RNASE6, MYBBP1A, TBL1X, KATNAL2, FLRT2, CTSL, PARP6, TGFBI, RPL22, ITPK1, UBXN11, FNIP2, DHRS12, CSTB, PLIN5, TBC1D5, RPL14, LGR4, PARP3, IL18BP, ZBTB20, NHLRC1, TBXAS1, RAB15, TCEAL9, KCNN1, USP34, COL14A1, BBOF1, FAM20B, SLX9, ABCA1, ADAM19, MTFR1L, SDF2L1, CALCOCO1, MEDAG, ANXA2, MYDGF, SDS, DRC12, SRPK2, TMA7, ZNF83, NUDCD3, YARS1, PTX4, TMEM175, APEX1, PLBD2, ELP3, EIF3B, LAGE3, LNPK, ODC1, ARHGEF17, DOCK4, ZMIZ1, ALG3, SLFNL1, ACACB, RPS13, LONP1, CDH26, CANX, MTFP1, EML4, AP2S1, DDR1, RRP9, UBE2E2, NRXN2, LHFPL2, TRMO, MRPS12, NIP7, MIPOL1, DOK6, CAMP, NPC1, HPRT1, AIMP2, TP53TG5, DAZAP1, RABGAP1L, CTPS1, NELL2, PLSCR2, INPP4B, P4HA3, RBM19, CDC42BPB, ZCCHC24, TRIB2, RBMS1, ALDH3B1, RPF2, NDRG3, RALGPS1, SLPI, LDB2, SMG6, GALK1, LDHA, BAIAP3, ASGR2, TMEM45A, MIB2, RTL8C, FBXL17, PITPNC1, WNT5B, AGPS, WBP1, VEPH1, PFDN6, CDH4, SLFN14, ALPK2, COA7, CYP19A1, MILR1, PLOD3, SLC52A2, TXNDC15, TCTN3, FAM184A, TTC23, MMP25, S100A6, SCFD2, MMRN1, ZNF622, PRKDC, RAB27A, ABCA7, NSF, TYK2, EDIL3, TRMT61A, DOCK9, ABTB3, MCM10, NACC1, CCNJL, CASP8, LIMD1, WNT10B, PLCG2, TIMM13, POLE4, SCN4A, P3H3, MRPL4, C1S, CFAP45, ATG7, EIF3L, CLSTN2, PLCB2, FCER1G, MAN2A2, MRPS23, SMPD1, ITGAM, TDRD9, SNRNP70, TCF20, DNM3, PCSK5, GAS2L3, UCK2, RGL2, MRPL52, RBM45, SBF1, LMNB2, FBXL15, NUDT14, RHEBL1, CLCN1, SLC38A7, SLC25A43, GALE, RPL37A, NEK7, PLA2G6, ACP2, JAZF1, LRRC75B, SNRPD1, CD22, FPR3, SCARB1, PLXDC2, SLC9A3, RFFL, SPIDR, OBSCN, BPI, SLC44A1, PPP1R12B, PLVAP, SLC25A29, IGFBP3, ANXA5, RRP1, METTL14, TSPAN4, SNX12, TMX4, SLC30A4, MMP19, NHS, ADA, ACSL4, PES1, VARS1, FAM193A, ARHGEF10L, YDJC, LRP6, PDE9A, AMFR, ADAM8, NCALD, PPP3CA, PLTP, CDT1, DLEU7, EIF2D, BEST1, MAP1LC3B2, TCF25, PDE2A, KHNYN, KLRB1, RGL3, FAU, ZFPL1, DDOST, ROR1, REXO2, DHX37, MPI, HECTD4, RRM2, CSAD, CFAP96, PBX2, ARAP3, RAB5IF, NIFK, GPI, IPO11, SLC23A3, EMP1, COL5A1, AMT, SHISA5, PNPO, XYLT1, ACADVL, MYBPC3, GEMIN5, TTYH2, HLA-DMA, CD59, MBOAT2, POFUT1, DDX54, NCOA2, BEST4, AKR1A1, ARG1, ERCC1, KMT2C, UTP25, WDR45, AVPR2, ALS2CL, RAD50, AGPAT3, USE1, PABPN1L, SKIC2, ACP3, INPP5D, LDLRAD3, CREB3L2, MTCL2, FCN1, PSMC2, DUSP22, VAC14, TRPM4, CEMIP, TMC8, PLCE1, CACHD1, NOP14, RPL4, LDOC1, CACNB4, ZNF471, ADCY4, ICAM3, SLC52A1, KLF8, FOXF2, POLD1, PRKCA, ACVR1B, TCIRG1, DKC1, PCNX1, SGPP2, MRPL44, CCL24, CD52, RAN, E2F6, FAH, DPYSL3, LAPTM4A, TNFRSF13B, CDC45, PTGIR, CASC3, JAG1, NAT10, ZFP57, CSF3R, GKAP1, THEM5, MYL6, CD9, PYHIN1, DUSP10, CALM3, DLL4, BUB1B, CLASRP, GALNT7, COL7A1, CILP, SMIM19, VPS13B, CUEDC1, COL4A3, RNF167, CYP4F8, CLU, MAPK13, ANXA4, EFTUD2, AP1S2, PDCD2L, INSIG1, ABAT, SH3YL1, PDCD11, ZSCAN16, COP1, F13A1, ANKRD29, NOM1, PSMD3, PDZD4, CALCB, OLFML2B, MED24, SDC2, SYCP2, MCM4, RAB34, TMEM164, MRPS18B, RTF1, SLC8A1, UQCC1, CCT3, C12orf42, ACBD4, FOLR2, SYTL1, RIOX2, STEAP3, MCM2, SH3GLB2, RPL38, GALT, SYT8, AAGAB, CD1E, PCBP2, FAM174B, EEF2, TPM2, MCTP2, MCM5, ACER3, IGFBP2, TMBIM1, EMILIN2, NSUN7, TMEM176A, EIF2B3, PLA1A, GYS1, ATG2A, PSMD14, INSYN2B, EPHB6, CRACD, DHRS2, EIF4EBP2, RHOU, RPS18, AKT3, MTHFD1L, CDC25A, RPS3A, CDYL2, ELF4, RASAL3, MRPL37, CATIP, NHERF4, RIOK2, COL6A2, GNAL, CHP1, SEMA3C, PARPBP

Column: pnas.2015855118.sd11.xlsx-GARD_strongerResponse-Unnamed_7; pnas.2015855118.sd11.xlsx-GARD_attenuatedResponse-Unnamed_7
Genes (1074): EIF4G3, ATIC, ALS2CL, NCKIPSD, SLC75A1, C1S, ANXA2, ERCC1, DBNL, MTMR2, AOPEP, ANKRD34B, BLTP3A, CYFIP1, ECE2, ZNF827, MERTK, LTBR, UCK2, TBC1D5, ATP10D, GALT, TJP2, AP1S1, NMT1, RFFL, LMNB2, VAC14, CPNE3, ULK1, VPS18, ZBTB20, STAU2, RTL8C, RTN4, CDC42BPB, EPHB4, MAN2A2, POP7, RUVBL1, CLIP4, EPHB6, SLC23A3, REXO2, LPGAT1, CRHBP, LEO1, NPEPPS, CCDC51, EMB, PALB2, TRIB2, EML4, MDH1, CDC25A, PAPSS2, ORC2, SKAP2, PLXDC1, PCBP2, TNFRSF13B, ALOX5AP, PADI2, LDLRAD3, MYL6, CCL24, FAM20B, PUS1, MCM2, ORAI1, COL6A3, CD52, NEK6, LRP10, KCNAB3, RAD51, SLC25A43, OSBPL8, HEATR5B, LHFPL2, MICAL2, MRPS18B, CALCOCO1, WDR45, CNIH3, KCNN3, TRMO, FHIT, NFIA, IFT122, ACER3, BCCIP, EFTUD2, SKA2, SRM, PDIA5, CNGA4, SYNE1, EIF4EBP2, ELAPOR1, TMED3, UBE2E2, NDRG3, GALE, CRISP2, HMCN1, THAP4, IL18BP, RPS6, USP48, ZNHIT3, TMEM175, EFCAB13, CFAP96, DUSP22, SOX5, AKT2, TIMCC, IL24, RPL14, C3orf18, ARHGEF10L, UCHL5, KCMF1, MATN2, ADAMTS6, GYS1, MRPL42, RAB11FIP3, PPP3CA, ADAMTSL4, MED24, SPINT2, ATOX1, RALGPS1, RPH3AL, MAP4, RPL37, VARS1, POU6F1, SKIC2, WBP1, SLX9, NECAB2, FOXF2, PPM1H, NEB, NOP56, B3GALNT1, PSMD14, RITA1, EDIL3, CD9, METTL14, ATP5F1B, CLSTN3, EIF3L, TSPOAP1, PDCD2L, PEPD, UBXN11, CRISPLD2, CEP70, ARHGEF17, AOC2, CACHD1, PLD4, SELENOP, F13A1, POLD2, BRD10, ACSL4, PDE7B, FCER1A, ARG1, NLN, PLCE1, PPME1, DGKA, CTNND2, FNIP2, DPYSL2, ESRP2, RASSF4, CAB39L, AMT, TXNDC16, RPL21, ATG2A, RAB27A, HECTD4, CPQ, SLC25A29, LAMA2, IARS1, PARPBP, EIF3F, AKR1C8, AVPI1, DIAPH2, TYMS, CD59, SDC2, MUS81, PLIN5, ARHGAP27, TMED10, CCNJL, SCARF2, EMP1, NRXN2, PHLDB2, WDR97, THAP9, PLA2G6, COP1, SLC38A6, SACK1H, APEX1, CLPB, MEDAG, LRRN1, SLC25A13, TNFSF13B, EIF2D, MPI, NUDT14, SCARB1, BFSP2, MLLT11, TMEM150A, STEAP3, SYCP2, HECA, ALDH3B1, TIMM23, DNM3, LDB2, AKT3, FOXRED1, FADS2, RPL41, TSPAN5, TIMM13, ENO1, PARP3, DLG5, DDR1, NLE1, SLC16A10, FASTKD4, NHS, RNMT, TCIRG1, COL4A3, TMPRSS3, RMND5B, HRK, MRPL37, PPP1R12B, MDH2, OLFML2B, MIB2, ANXA5, KLRB1, TTYH2, OCRL, NSUN7, DCUN1D5, ARHGEF4, POLR1A, SP2, TRPM6, GALNS, ARL15, SNX2, KCNQ5, MMP28, ZFPL1, LZTR1, NSF, FAH, IGFBP3, ALPK2, ADD3, UTP25, MAP2K3, CREB3L2, UQCRB, CFAP45, KCNN1, SGPP2, CDCA2, FAM184A, RPS18, RRM2, LDOC1, SCAMP1, ACBD4, POLQ, PARN, NOL6, SPMIP2, CLEC10A, RASGRP2, FLVCR2, TP53TG5, ANKRD29, GTPBP4, COL13A1, SNX4, SMPD1, SLC52A1, CCNI, MRAS, PELP1, TOM1L2, FAM174B, S100A1, INPP5D, FARSA, PEBP1, DDX18, ZSCAN16, POLR3C, YBX3, FCGRT, ABHD17B, NHERF4, AIMP2, GPS2, AGPAT5, PSMD1, UTP4, SLCO4A1, MYH9, PAPSS1, GKAP1, CD22, PTX4, TCF19, LRRC75B, COMMD10, NME1, PUS7, SORL1, PLB1, ZPR1, KBTBD8, HRAS, UBE3D, NAV1, NCOA2, MCM10, TGFBI, STRIP2, ELF4, LAPTM4A, CDKN2A, NHP2, USP19, TSPAN13, IGFBP2, CDH4, LONP1, ROR1, GNAI2, PRMT5, DSN1, AP1S2, CLASRP, ADAM8, RRP9, ITGA7, CLN6, SLFN14, RHOU, PYHIN1, GOLGA7, ADAM19, NR3C2, HPD, CTU2, HSD17B14, FRY, MAPK8IP3, RBM23, SNRPD1, MBOAT2, EIF3B, DHX37, CD1E, CAPG, SIGLEC1, SLC9A3, KATNAL2, BST1, ABCC6, ANO10, DGKG, HIP1R, BZW2, FCRL2, GPBAR1, STAT6, GALK1, PDE2A, BPI, CASP5, GNA14, PICK1, GIPC2, FPR3, SORCS3, CDK3, OGFOD1, RPL37A, DOLK, NOM1, PFDN6, THAP10, ADA, INSIG1, HLA-DMA, PNPO, YARS1, COL24A1, RASAL3, DHX32, HJURP, CUX1, NOL7, ANKRD31, S100A6, TTLL3, ARHGEF1, VPS13B, URB2, ACADVL, CAPZB, SRPK2, USP5, ZNF296, TM6SF1, SLFNL1, EIF2B3, CDK5RAP3, SVIL, SMIM19, PES1, AAGAB, OS9, NT5DC4, GPC1, RAP1GAP, PCMTD1, RGL3, SNX12, AP2S1, PRMT2, SLC60A2, AFF3, UBASH3A, RPS21, P4HTM, GRK4, ANKRD37, FLRT2, THSD4, FBRSL1, ZNF471, RBP7, GPR155, B3GLCT, TMEM144, BEX3, SLC11A1, FCER1G, SH3YL1, TTC23, SLC24A3, RFC3, PLBD2, PATJ, RNH1, BAIAP3, DPYSL3, GDI1, FBN2, OPN3, OXNAD1, LARS2, ANKRD44, AVPR2, DOCK4, EPB41, SLPI, SLC7A7, CPSF7, PITPNC1, CRACR2A, SHTN1, KITLG, NAPSA, BBOF1, BACH2, NPHP4, PCNX1, FOLR2, LRP6, CDK19, JAZF1, NACC1, DHRS2, HTRA4, TMBIM1, PIGK, TMX4, PRDM4, G6PC3, HM13, PEX5L, KRT73, NOP16, ANKRD11, NAV2, MS4A14, BCAS3, DDAH2, PSD4, THBS4, AARS1, MIMS1, AGPAT3, CFAP44, TMEM164, WNT10B, RIOK2, COL18A1, RYR1, TCEAL9, ATG7, PPP1R3F, NELL2, TUFM, POLE4, ADISSP, SH3KBP1, ARNT2, P3H3, BEND3, SNRNP70, RBP5, PRRC2A, COL7A1, LNPK, NSA2, MICOS13, CMAS, GOLPH3L, PIP5K1B, MCM5, SYTL1, SMYD5, GALM, DLEU7, CLSTN2, GAL3ST4, TNFRSF14, SCFD2, MDM4, HORMAD1, DDX31, KCNMB1, RNF123, ACP2, DYNC2H1, TRERF1, UFSP2, TCF20, DRC12, SGSM1, LDHA, DHRS12, LRRC20, ACVR1B, NAT10, NUDCD3, MAPK13, NMT2, TMA7, PADI4, ANXA4, CANX, VCL, COL12A1, SDF2L1, USE1, PABPN1L, RTL8A, PRKDC, EPRS1, PHF6, PCSK5, CASC3, RPL27, TPST1, RAPSN, COA7, SCN4A, ICAM3, WDR46, ERN1, CEP126, PCF11, CX3CR1, BPNT2, CUEDC1, TF, PPARG, KISS1R, SLC30A4, KMT2C, SMC2, ZNF485, RNF167, VEZT, COA4, NARS1, IMP4, SULT1B1, STK26, TMEM50B, CCDC86, ARAP3, HDHD5, YWHAG, AP1G2, SHISA5, CSF1R, WDR12, TMEM147, PDZD4, HPRT1, ABHD12, PLCH2, CCDC146, ADCY4, INO80B, INSYN2B, MRPL44, KRT72, PUM3, TBXAS1, PLA1A, RRP1, CARNS1, CALCB, PSMD3, WDFY1, DTL, UBA5, WDR36, TEDC2, GNAS, ZNF622, TMEM60, NCALD, FNDC3A, ZNF185, FOXN3, CARM1, EIF3E, HPCAL1, MED25, ARSG, PLCG2, KHNYN, MTFR1L, PIF1, KLHL3, GNL3, STAG1, MYBL1, NID1, B9D2, GOLGA7B, GRM2, RIMBP2, DBN1, THOP1, USP34, ZNF830, MRPL15, GAK, SYT8, RPS15A, LGMN, ZCCHC24, STXBP3, PSMD7, RPS3A, PARP6, BCAP29, ARG2, GAS2L3, RPL23, FBXL15, MMP19, POLD1, DDX54, WDR43, POU2AF3, LYNX1, LIMD1, CLN5, MGAM, CTPS1, TBL1X, ALG13, MRPS23, METTL26, PARP1, PALM2AKAP2, CILP, SLC26A8, SEPSECS, OBSCN, SERF2, ABCA7, CYP4F22, CATIP, RBM45, NHEJ1, MTHFD1L, CALM3, TCERG1, MGAT5, TMC8, RIOX2, TUBA1C, SKAP1, DISC1, COX5A, MYO1E, PLSCR2, CAMP, THEM5, TMEM71, RPS13, SEMA3C, RAMP2, GALNT7, EMILIN2, ABTB3, CSTB, MYBL2, MYDGF, TIMM44, E2F6, MYBBP1A, PHKA2, PLBD1, CTSS, TSR1, CPNE2, PLTP, CD300E, TYK2, SPINK2, PACS1, MRPS35, RPS4X, PARVG, MMRN1, SH3PXD2B, DES, MEGF6, MRPL52, XYLT1, PRKCB, PMEL, NCAPG, PLIN4, MTFP1, TCF25, PLCB4, GUCY2C, CCT3, ELP3, CTSL, RGL2, MED13L, NRP1, CPNE1, ASPRV1, RPL38, RFLNB, CRACD, IFT43, SUN2, DIPK1B, TDRD9, TMEM176A, UBE2O, SPIDR, CRISP3, SH3GLB2, GLT1D1, LXN, RAD50, ITGAM, MCTP2, MFSD12, SLC38A7, RHBDL3, WDFY3, INPP4B, CTNNAL1, RPL5, INPP5A, DPP4, PRPF19, CARNMT1, ABCA1, LARGE1, MTDH, SLC6A4, EGF, WNT5B, FAU, FBXL17, TMEM26, IGFBP6, SRGAP3, MYO7A, GPR162, PTGIR, COL14A1, GPI, CA4, CDH26, BORCS7, MCM4, CDC45, NIP7, RAPGEFL1, DCST2, REN, MYO9B, BEST4, EHHADH, DKC1, COL19A1, FPGS, UPK3A, DESI2, CSF3R, DUSP10, EEF2, CDK4, TUBB6, ANKRD6, MCF2L, TCTN3, ABHD14B, MMP25, SLCO5A1, NPC1, QTMAN, RAN, MMP14, DOCK2, MRPL4, ALG3, AMFR, THRB, MAPK12, G3BP1, TGFB3, PLCB2, ACP3, LGR4, SLC44A1, FAM193A, ZFP57, MRPS12, NEK7, EPHA1, PDCD11, DHODH, PLOD3, POFUT1, CIMAP1B, ZNF653, STON2, PLXDC2, AGPS, UQCC1, MILR1, GDF15, TNNI3, JAG1, LAGE3, PAICS, TRIAP1, TIGAR, HSD17B3, IL11RA, CGGBP1, C12orf42, SLC25A19, BEST1, TRPM4, TMEM131L, CHST7, RPL22, LRTM2, RPS11, ENO2, SUSD3, SLC52A2, CLCN7, CPSF3, PPP1R11, PNPLA7, PRKCA, COL6A2, M6PR, SERINC2, COMT, DDOST, CACNB4, DAPK2, DAZAP1, ASAP1, MSI2, MTMR14, NLRP1, PDE9A, RAB34, RBM19, ADHFE1, VEPH1, FUCA2, SMPDL3A, RNASE6, PHPT1, LRRC70, EQTN, FCN1, ABAT, SBF1, GCLC, TIMM50, PARVB, CEMIP, C1RL, PLVAP, WIZ, CSAD, CYP19A1, PBX2, BRICD5, DLL4, GDPD5, BMP6, CALY, COL11A2, EFCAB8, BUB1B, NRP2, EPHB2, RPF2, TPM2, CPPED1, DOCK9, APLP2, COL4A4, C3, CLU, KAT2B, NME8, SMG6, WWP2, SLC8A1, TXNDC15, SYP, ODC1, RNF150, BEND7, SNX8, PRKN, SMARCA4, ADAMTS13, TSPAN4, CYP4F3, NHLRC1, ACACB, PDE3B, KDELR2, NRXN1, NOP14, AKR1A1, ZNF276, ASIC3, LGALS3, SLCO3A1, LGALS1, SAP130, MIPOL1, RABGAP1L, ITPK1, NUP133, MTCL2, STXBP5, NKPD1, LYRM4, UBA52, CLCN1, RHEBL1, CCDC88B, SDS, NIFK, RBMS1, TMEM45A, CASP8, CDYL2, GNAL, P4HA3, YDJC, MYBPC3, LIMD2, PSMC2, B4GALT2, ARPC4-TTLL3, TRMT61A, ZMIZ1, IPO11, SLC6A16, RPE, CYP4F8, ARFGEF3, RAB5IF, CDT1, SLC16A8, SULF2, CHP1, RAB15, ABRAXAS2, GPNMB, MPPE1, ZNF83, TNNT1, GEMIN5, DOK6, TCAP, JAK1, CDC14A, ZKSCAN5, CNIH1, SNX22, RPL4, RTF1, DOCK3, EHBP1, TPD52L1, ASGR2, RPGRIP1, TSPAN2, ST6GALNAC3, COL5A1, RAB3IL1, KLF8
